Paper: PMC11753704
Gene lists read by software from the paper's tables and supplementary files (Rummagene). Names were converted to human gene symbols, whatever the organism studied; row order is not kept.

Column: pgen.1011480.s004.xlsx-Sheet1-S4_Table
Genes (2393): CLEC4G, F7, EPO, SEMA3G, VEGFA, CBLIF, MANSC4, MCFD2, NUDC, STC2, IL12B, CFB, BLNK, SPINK8, GALNT10, AGER, GCC1, FUCA1, NID2, LTBR, NPHS1, DMP1, NME3, VEGFC, PPIF, PALM2AKAP2, IDS, APBB1IP, ZBP1, LDLRAP1, LTA, OPLAH, ADA2, WFDC1, TSPAN8, UBE2L6, POLR2F, IL7, DDHD2, ADGRB3, STAMBP, MITD1, DCN, DAPK2, VSNL1, PTK7, TSC22D1, CXADR, SKAP2, MPO, RUVBL1, FGF19, GLO1, CABP2, OTOA, AGXT, TNFRSF4, CDH2, FST, PRKAR1A, TIGIT, REG1B, BTN2A1, SCG2, OMP, LRP11, CFHR5, TF, FCGR2A, VPS4B, S100A11, MYOM3, LILRB1, SFRP4, ADAMTS16, NRP1, CEACAM21, FABP4, PNMA1, RARRES1, CLEC12A, KLRD1, TRDMT1, ATP6V1D, LILRB5, DLK1, PXN, CLSTN3, EDF1, KIRREL2, CTSZ, IL18RAP, DDT, NAP1L4, IMPA1, CDA, KAZN, PROC, EIF4G3, VSIG4, PLA2G10, MST1, CXCL6, CRH, SERPIND1, MTHFD2, SCLY, IFNGR1, FOLR2, PSTPIP2, PHLDB1, PSRC1, CASP9, ENTPD5, VSIG10, GCG, VAMP8, CA4, CDC27, CNP, ERBIN, KLK12, CELA3A, NFASC, RILP, C9orf40, GNPDA2, FLT1, ACOX1, CHMP1A, HS6ST2, LACRT, DNPH1, CXCL9, GIPC2, TARBP2, BTN3A2, PTPRM, REG4, OTUD7B, KIAA2013, ALDH5A1, KLK7, NPPB, PAGR1, CD22, SAA4, PALM3, CEACAM3, GFAP, LAMA4, HSPA1A, SMAD5, ESYT2, SELENOP, CD99L2, CTSD, RNF149, LAMB1, CPXM1, CDHR1, PRDX5, MINK1, ADGRE5, THY1, PZP, CA13, TBC1D17, F12, UXS1, GADD45GIP1, CASP4, FSTL3, SEMA4D, OBP2B, ENAH, PI3, LTB, LYSMD3, LTBP2, KIT, SNAP29, DYNLT3, CCN2, SIRT2, GLYR1, ANGPTL2, MYCBP2, WASL, INSL3, CDH1, IL17D, NFATC1, CTRC, DXO, VWC2L, GNPDA1, RBFOX3, ARG1, SSH3, NTF4, IMMT, CD226, AGRP, NAGA, DPP4, CHAC2, NCAN, YES1, PCDH12, SSC5D, TWF2, QPCT, ENSA, MSR1, MARS1, MINDY1, PDIA3, IL6R, TNFRSF10B, DBI, CETN2, CREG1, CLSPN, TPPP3, NPC2, RECK, SEPTIN8, TFPI2, MIA, NECTIN2, ANK2, CLTA, CENPF, VWA1, CRLF1, FGFBP3, B4GALT1, FKBP7, TLR3, AFM, SLC16A1, ITGB2, CNDP1, CRIPTO, SLITRK1, ENTR1, MILR1, CGA, FN1, TPP1, NAGPA, GCNT1, CDH5, IGF1R, BRDT, RBP2, C1R, ASAH2, GTF2IRD1, CA11, FH, RRM2B, TNN, DCXR, SPESP1, PRSS8, RAB2B, BCL2, HSPB6, NELL2, NOS3, GABARAP, DDI2, DTYMK, VAT1, C1S, MYL11, ITIH3, CCL20, KRT19, GRK5, DKK1, H2AP, PAFAH2, SULT1A1, RET, KIR2DL2, PODXL2, FGFBP2, CEND1, PSIP1, COMMD9, SDC1, SMAD3, ATP6AP2, FRMD7, CRELD2, TMSB10, BIN2, PRTN3, TXN, TAB2, EREG, CCL11, MYOC, VPS37A, ACTA2, NUDT16, PLCB2, MYL4, PGF, BRSK2, CEMIP2, DBH, AIF1L, CLSTN2, IL18BP, CD40LG, PROK1, KLKB1, LGALS3, IRAK4, UPB1, MMP10, SLC4A1, UBAC1, SPARCL1, ENPP5, PLXNB2, IFNG, MAD1L1, SIGLEC9, CD82, CRHBP, DNAJA4, SLC39A5, CSF2RB, ATP6V1G1, SOST, CSDE1, SEMA6C, FXN, CD1C, MEP1B, CST1, KIR3DL1, PTPRS, IL16, CD177, GP1BB, CDK5RAP3, NRCAM, GIP, DUSP29, REG3A, PPP1R14D, TIMM10, IDI2, PRUNE2, CD109, MDH1, HPSE, RTBDN, IL1R1, PRTG, ARHGAP1, GALNT3, NUBP1, DSCAM, DGCR6, AXIN1, PF4, SHMT1, PEPD, TTN, PARK7, SERPINB1, CPVL, RP2, CRYZL1, JPT2, IDO1, SDCCAG8, HYAL1, ENPP7, C1QTNF6, ADAMTSL5, ADAMTS4, BMP4, FGF21, RANBP1, MPRIP, APOBR, GLA, MXRA8, TADA3, SLURP1, ITGBL1, PHYKPL, CD207, FEN1, SCN4B, ECM1, CCL14, NBN, MAPKAPK2, ENPP2, LGMN, CD163, TNFRSF9, PCDH9, IGSF8, SEMA4C, NOS1, GLT8D2, EIF2S2, PALM, FGA, AMY2B, MAP3K5, VNN1, FGFR2, CD14, DPT, GUSB, GLRX5, PCNA, SH2D1A, TYRO3, BTC, PRDX1, SPRY2, IL4R, PTGES2, IDUA, SGSH, DNM3, CTSB, RGS10, SRPX, ACAN, FABP5, FCER1A, POMC, TNFSF8, MFAP5, RILPL2, FTCD, PTS, CD70, GMPR, SKAP1, SERPINB6, APOE, AP3B1, UGDH, IL1B, SPRED2, NOS2, HEBP1, MMP15, SPINK1, MRI1, GRN, CEBPA, PAEP, TNFRSF6B, PRND, DCTN1, THAP12, TPSAB1, SIAE, TPMT, PROCR, VTI1A, PMVK, PRG3, CRKL, SCARB1, CASP3, SNX2, PTH1R, EVI5, MARCO, TMPRSS15, PTPRC, TFRC, SPINK6, TNR, GSTP1, TIE1, TNFRSF1B, EHBP1, GDNF, MPIG6B, BPIFB1, HLA-DRA, CLEC11A, LCN15, C1orf116, CPQ, BECN1, GPR158, APOL1, RAB10, CFI, ITGAL, MEPE, CPXM2, DNMBP, AKR1C4, GAS6, PVALB, CCN1, SPTLC1, CRIM1, A1BG, EPPK1, FAM171A2, SESTD1, WASF3, FADD, GATD3, GPRC5C, SPARC, LEPR, ASGR1, CXCL17, GKN1, GALNT2, SCG3, S100A16, LAYN, PSCA, CTSV, TNXB, ACP1, TGM2, CPOX, FGL1, CSPG4, UNC79, ESAM, MAPK9, HNRNPK, TNF, NECTIN4, FGR, NAPRT, TP53I3, KIR2DS4, DEFB118, CCL16, PSME2, TRIM5, MYL3, SIRPB1, SIGLEC1, IL18R1, RNF168, WFIKKN2, TNFRSF21, SIRT1, FCRL5, FCN1, CCL25, IL1R2, ST13, KAZALD1, BAX, OSCAR, HEXIM1, PRL, SPINK4, C1QTNF9, IL10RA, NPTXR, CPA1, BID, ATXN10, TNFSF13, CEACAM1, TXNRD1, GFRA3, BAG3, KLF4, SYTL4, CD302, SAT2, CR2, FSHB, IL33R, AKT3, SORCS2, CD63, GRPEL1, ITPA, LRRC37A2, HSDL2, FLT3LG, ITPR1, RNF43, VTCN1, HMCN2, AP3S2, NRGN, CD300C, DTNB, PPP1R12A, DNAJC9, GCHFR, PTP4A3, SHBG, TXK, ENOX2, MEP1A, PLAU, GBP2, NEB, SERPINH1, LGALS3BP, OSTN, ADGRG1, TAFA5, HSD17B14, IFNL1, BST1, SPINT3, FKBP1B, RTN4R, FNTA, BAG4, WFDC2, SNCA, TRIM21, PLXDC2, ERMAP, RPL14, CIRBP, PDCD1LG2, SMPD3, SERPINA5, CNTNAP4, CD5, TLR1, CEP20, TPSD1, DLL1, MATN3, UMOD, GOT1, OLFM4, IFNLR1, TP53, CIT, LPA, MAX, LY75, PDCD5, GPR15LG, CNTN1, LILRA6, BNIP3L, FLT4, NCAM1, IST1, PLXNA4, PTPRR, HDDC2, CRNN, S100A3, SUGT1, PTRHD1, CA9, ECI2, TSPYL1, APCS, PIBF1, IL22RA1, PTPRF, PAK4, ADGRE1, PRKAR2A, ACTN2, ITGB1BP2, CLC, RAB27B, CD300LF, NENF, PLAT, BMPER, ENDOU, SFTPD, APOA2, SERPINE1, PDIA4, SNAP23, ITPRIP, GCLM, HHEX, SHD, SF3B4, DPP10, MANEAL, PAPPA, CDK1, FABP9, XPNPEP2, FGF5, NCS1, BCAT1, P4HB, HAGH, AZU1, TNFRSF19, GUCA2A, KHK, CTRL, SEMA3F, RFC4, FGFR4, DYNLT1, COCH, CXCL14, ADGRG2, ENPP6, SEPTIN3, ELAC1, PON2, NARS1, KLRK1, DAB2, GAPDH, CSF2, SMOC2, ITGAM, XCL1, PTPRN2, SLAMF7, NEDD4L, CRISP2, ACOT13, ITM2A, ARHGAP45, NEO1, NXPH3, GOLGA3, CBLN4, OSMR, CD101, LSM8, PHACTR2, DBN1, SPP1, VCPKMT, EIF2AK3, SLAMF1, LIPF, DUT, TRIM40, SMPD1, STAB2, USO1, LCN2, NHERF2, THSD1, ACRBP, PLIN1, ACSL1, GBP4, ANXA5, SMPDL3A, MYL6B, PDGFRB, PCDH7, MMP7, VNN2, PCOLCE, CDKN2D, COLEC12, RASSF2, PPBP, STK24, FAM3D, TSPAN15, TXNDC5, IMPACT, NAGK, YARS1, TREH, TDRKH, TNFSF12, ERBB4, USP8, SOD2, CHGB, CRACR2A, AK2, DYNC1H1, MYH9, CEACAM16, TPBGL, CEP112, IL12RB2, IL20RA, VASN, VAV3, ADAMTS8, AKT1S1, CDKN1A, PRRT3, CCL19, FAM13A, UNC5D, SCGN, CPM, MMUT, TNC, CSF3R, TBL1X, MELTF, PARP1, IL5RA, CD46, CORO1A, TGOLN2, UBE2Z, PIKFYVE, CD38, CACNB3, PLA2G2A, ADD1, AGR3, PEAR1, CD200R1, ARB2A, HAO1, ABO, GAS2, ANXA3, OMD, ANGPTL1, PDZD2, RBPMS2, AGT, USP28, ERBB3, MRC1, CD2AP, TRIM58, IGSF9, CASC3, MESD, DHRS4L2, LYN, IGBP1, CLEC7A, IFI30, S100A4, DCUN1D1, SIGLEC8, CEP43, ATRAID, POSTN, LAMP2, ATOX1, LPP, MZB1, IRAK1, DNM1, KIF22, FABP3, ADAM22, CDHR2, DCTD, ESM1, COL2A1, TET2, CEACAM5, MCTS1, LY96, IL12RB1, DCC, SHISA5, TINAGL1, SERPINA7, FOLR3, NCLN, SERPINA1, ST8SIA1, MED18, NGRN, HGFAC, BST2, SPOCK1, TMPRSS5, SH2B3, PLXNB3, ROR1, MLN, CAPG, GSAP, TJAP1, TNFRSF13B, PLAUR, BIRC2, ORM1, ART3, FCRL6, ARTN, CMIP, ASGR2, ZBTB17, NTF3, C8B, RAB44, RPE, ERP44, AMBN, CCL8, TOP2B, CEACAM8, CLNS1A, THBS2, IMPG1, CNTN2, ITGA11, IGFBP4, LPCAT2, GHRL, IGFBP2, NAA10, PLXDC1, HBZ, CFH, VASP, PLB1, LUZP2, TNFRSF8, NPTX1, PLG, ENO2, ACY1, CPA2, SELP, TRIM24, EFHD1, LMOD1, SIT1, PVR, LYZL2, ITGB7, MANF, LBR, MAP2K1, RNASEH2A, BRAP, ACVRL1, MYOM2, IL17RB, CLASP1, CCL27, IPCEF1, DRG2, NCF2, SYAP1, MUC16, IL10RB, MMP9, COL5A1, BDNF, INSL5, ST6GAL1, NUDT5, GP1BA, B4GAT1, TCL1A, PPP2R5A, LRRFIP1, WAS, COL24A1, GGACT, HMOX2, SDHB, CDH23, INPP5D, KLK8, LRIG1, ADGRE2, NT5C, EGFLAM, RNASE1, PILRA, NFX1, FAM3C, CAMKK1, STIP1, PTPRZ1, PCBP2, TFF3, PTPN6, CXCL1, TNFRSF13C, HBQ1, CX3CL1, SERPINF1, CNTN5, SERPINI1, EEF1D, CRYM, ZP3, THTPA, INPP1, RBKS, PDGFRA, LDLR, NOTCH2, GLOD4, DUSP3, FCN2, AHNAK2, CD99, PSMD9, HARS1, NUB1, PDCD1, LBP, CXCL13, C6orf58, TNFRSF14, GAST, METAP1D, BCL2L11, FCER2, EFNA1, TNFRSF1A, CAPN3, LTBP3, CD164L2, ABCA2, CHMP6, ECHS1, CALCB, CCDC50, HEPACAM2, KITLG, FCAMR, FASLG, SIL1, FKBPL, SERPINA12, PPP1R12B, GOPC, GART, METAP2, MGLL, HPGDS, RNASE3, PGLYRP1, GMFG, MEGF9, CCNE1, CRYGD, CERT1, CDSN, YAP1, PER3, C1QA, BCR, SLC27A4, CCDC134, AGRN, COQ7, CDAN1, LRRC38, GGT1, LECT2, SMNDC1, AMN, DNAJB8, S100A13, PAFAH1B3, CCN4, LILRB4, VPS53, MDGA1, XG, CD276, IL34, AMOT, CTSH, TXNL1, DPP6, INSL4, RBP7, CCL18, PPP1R14A, FLRT2, AKR1B1, SORD, TSPAN1, CTBS, NEDD9, VEGFD, DPEP1, APEX1, MTIF3, HYOU1, KEL, MMP3, TBCC, ALDH1A1, MORF4L2, PDZK1, CILP, CHRDL2, TIMM8A, LRPAP1, ATF2, RPA2, CCL15, TOR1AIP1, IGFBP7, USP47, ADAMTSL2, C1QTNF1, SFRP1, LONP1, CD55, FLI1, IGF2R, RELT, IFNAR1, SPINT1, SORT1, WIF1, L3HYPDH, CHCHD6, OCLN, DTD1, STK11, RIPK4, FCAR, EGF, FHIT, CACNB1, FAM171B, SERPINC1, AHCY, MET, AOC3, WASHC3, PTX3, IL13, DNER, YWHAQ, LZTFL1, TCN1, SUSD1, PADI2, CD33, CA12, IL15, MFAP4, ANXA1, KLK13, CETN3, CES2, LPO, REG1A, PPIB, DDR1, DPEP2, TBCA, CD34, PINLYP, CARHSP1, ACYP1, VAMP5, CPA4, LPL, HNRNPUL1, COL4A1, SELPLG, EIF1AX, LGALS4, ISM1, PTPN1, SUMF2, PLA2G7, MSRA, HMOX1, TPK1, PRSS22, F9, HEPH, FKBP5, GIMAP8, CD5L, C3, IL17C, FUT1, TAX1BP1, CD300LG, WFDC12, KLRB1, VSTM2L, BOC, CAT, SCP2, AOC1, CLEC1A, TIMD4, IL11, ATG4A, HSPB1, CSRP3, ARHGAP5, REN, CA1, TGFBI, ISLR2, RALY, TLR4, SMTN, RBM17, PTPRB, RALB, LMNB1, AIFM1, TYMP, LRIG3, STC1, COMP, CASP10, RAB11FIP3, CCL28, DCTPP1, ARL2BP, CDCP1, C19orf12, IFIT3, TNFRSF11A, IL20RB, TPM3, ARFIP1, ITGAV, WASF1, CES3, IL17RA, FCRL3, PAMR1, BGN, SDK2, GUCY2C, SCGB3A2, MYDGF, RIDA, RGCC, PRDX2, ING1, CAMSAP1, THBD, BLVRB, GM2A, ATXN3, GSR, TALDO1, REEP4, SUOX, SUSD4, TACC3, SERPINA4, CD164, CHIT1, OMG, OGA, APRT, AREG, MYBPC1, ACADM, CCL4, DOC2B, CPB1, NECTIN1, ITGA2, CCL21, SIGLEC6, IL31RA, GBP1, TPD52L2, IL7R, TRIAP1, NPDC1, ARSA, MVK, CCL24, MATN2, C1QL2, LYAR, COL9A1, IL33, NCAM2, SLC51B, ERP29, MMP13, MAN1A2, NELL1, GRSF1, ITGB1, COL6A3, RNASE10, DBNL, TGFB2, GIT1, IL19, CD300A, STX7, SPON1, SERPINE2, DNAJC6, PRR4, GALNT5, CES1, PCBD1, NECAP2, CD6, IGFBP6, VEGFB, ITGB6, USP25, KLRF1, HSPA2, ST3GAL1, SCGB1A1, FABP2, INPP5J, SBSN, CD69, PRSS53, CST5, CSTB, RABEP1, FOLR1, CCL3, FCGR3B, STX4, ENG, CALB2, LCP1, APOH, CST3, MPHOSPH8, ZFYVE19, UROS, VIT, VCAM1, GPI, SWAP70, PECR, ROBO2, EFNB2, PRKAB1, PCDH1, EDN1, PTH, MEGF11, CD93, CCL17, SIGLEC5, PLSCR3, GNAS, SLAMF8, EHD3, DSG3, ATP6V1F, BOLA1, BMP6, SH3BP1, PGD, LILRA2, ADIPOQ, CLEC4D, CLEC2L, NUDT2, CXCL5, NRTN, ACP6, RNASE4, DSG4, IL13RA1, ATG16L1, CDON, CLIC5, GIMAP7, PDAP1, NEXN, GAL, COMT, GFRA1, CCL2, FAP, EPHB6, TRAF3, ODAM, GTPBP2, ASPN, JAM3, IL6, TCOF1, GPHA2, SIRPA, AMBP, EIF4B, RRM2, MPI, HDGF, VPS28, APOF, RSPO3, CD200, GGH, ANGPTL7, LAG3, RNASET2, ATP2B4, MERTK, CD209, CA14, F3, ENPEP, MTSS2, COL18A1, APOC1, CRTAM, HBEGF, VSIG10L, CXCL11, FKBP14, ULBP2, EIF4G1, PACS2, PTN, APP, GRP, PDGFB, PNPT1, NIT2, CTSS, PAG1, NAA80, CSF1, LXN, ADGRD1, CD74, CNTNAP2, CD59, NHLRC3, ITIH5, FURIN, GPR37, CKAP4, PKN3, YOD1, FAM20A, HS6ST1, STAT2, MAVS, SFTPA2, BAG6, GET3, SCARA5, KYNU, ADAM9, DNAJB6, SOD1, ILKAP, SPINT2, CTSF, EIF4E, DLL4, AHNAK, CDH6, GLB1, PRSS2, TNFRSF17, TMED8, RABGAP1L, SCT, PPP3R1, ANXA11, ADAM15, ZBTB16, OXCT1, SLITRK2, ARL13B, PDLIM5, ITIH4, CIAPIN1, SETMAR, CLUL1, MUC13, CDH17, GP5, IL1RAP, AGR2, TIPE2, LRRN1, ROBO1, FOXJ3, VSIR, RETN, SUSD2, TBC1D5, PPL, PYY, ARHGEF5, RGMA, SLIRP, SNED1, SERPINA3, HLA-E, ADM, SEZ6L2, CLEC4A, PSPN, APOA4, ENO3, BCAM, GNE, CCER2, UFD1, SSNA1, AKT2, PCSK7, BPIFA2, TIGAR, DRC8, GZMB, GNLY, FNDC1, KIAA0319, CTRB1, HLA-A, POF1B, EPHA4, TSPAN7, TCN2, LATS1, CTF1, FCRL2, EZR, PADI4, TFF2, CCS, PSG1, CFD, RIGI, PILRB, ATP5IF1, IRAG2, MCAM, PENK, MAPK13, PECAM1, CASP7, PCDHB15, STXBP1, TYRP1, TFPI, FGF23, SSC4D, CSF1R, SEPTIN9, TTF2, IL17F, SPAG1, ERC2, SEZ6, DRAXIN, CD300E, ZNF830, SPINK5, GRHPR, BLMH, GP6, EXOSC10, PPME1, SPART, DKK4, EXTL1, INHBB, CC2D1A, ANG, PTGR1, TXLNA, HPCAL1, CNST, IL36A, IGSF3, LYVE1, EDAR, M6PR, C7, QDPR, SCRIB, TP53INP1, DDC, MTUS1, FGFBP1, TGFBR2, ENO1, DKKL1, SERPINF2, BCAN, FUOM, ADAM8, MBL2, ICA1, LYPD8, DIABLO, KLK1, LACTB2, THBS4, CD83, AP2B1, HTRA2, SIGLEC10, GFER, CASP1, SNX18, CHGA, EPHA2, TNFAIP2, SMAD1, DSC2, SV2A, PAXX, CXCL3, NFKB1, AMY2A, CST7, MUC2, CDH3, EBAG9, RWDD1, CTSC, AARSD1, PKD1, PRKG1, TSHB, PON1, GPA33, MZT1, CACYBP, MAMDC2, RBP1, GIGYF2, CR1, CELSR2, CALB1, ATRN, CCN5, IL15RA, CXCL8, CD40, ENTPD2, RAP1A, DOCK9, ANXA2, CCL22, CAPS, STX8, EDIL3, INHBC, KDR, CRYBB2, IL31, CEACAM20, CHM, EFEMP1, LCAT, GASK1A, CRTAC1, SCRN1, CHLSN, EPHB4, TSC1, CD72, ADA, FOXO3, CLEC10A, NID1, APOA1, KLK4, GDF2, SPRR3, ITGA5, PNLIPRP2, PROS1, F13B, SCPEP1, MTDH, NFKBIE, BCL2L15, SDC4, RGS8, CWC15, KRT5, EDA2R, NAAA, GPIHBP1, TMPRSS11D, PDIA5, CD86, STK4, SLA2, HDAC8, KLB, NEFL, NT5C3A, C9, RAPGEF2, PRDX6, CYTL1, HSPG2, FRZB, HMBS, LHPP, SFTPA1, ARF6, RTN4IP1, KRT18, BAIAP2, DDAH1, CMC1, DPY30, FSTL1, CLMP, SEMA7A, CD8A, CHRDL1, PFKFB2, PDLIM7, SNX9, CEBPB, ASS1, SUMF1, OSM, LGALS1, C1QTNF5, CFC1, ICOSLG, PLPBP, APLP1, VWC2, HCLS1, BANK1, CCL7, ANGPTL4, FCGR2B, LMNB2, SHH, RABEPK, FBLN2, F11, LAIR2, IGFBPL1, LGALS9, CELA2A, IGFBP3, LHB, NPPC, SUSD5, SLC39A14, CDH15, SLMAP, SCARB2, HEG1, FGD3, TEK, CCL5, SPINK2, ITGB5, FUT8, SCARF2, APOM, BTN1A1, MEGF10, GZMH, CPB2, PHOSPHO1, MCEMP1, CD36, GRAP2, ANXA4, PSME1, EPHA1, ALPP, TIMP1, OGN, DNAJB14, GSTM4, ECE1, HGF, TGFBR3, DARS1, NTRK2, EFCAB14, NUCB2, CLGN, MCEE, AIF1, ROBO4, C2orf69, CXCL16, HSBP1, KLK11, CA6, TK1, SAXO6, RNASE6, PGR, OLR1, PCDH17, AKR7L, KIF1C, SEL1L, ADAM12, MAP2, NOTCH1, SELL, CNPY2, ICAM5, MECR, FXYD5, BGLAP, TEX101, CEP85, FBP1, PYDC1, COL3A1, GSN, CRELD1, IL36G, CASP2, PM20D1, ERN1, DKK3, SERPINA9, RAB6A, TOMM20, PSMG3, B2M, SOD3, ZNRD2, CLIP2, KLK3, FOLH1, LILRB2, RHOC, SERPINB9, MMP12, PPM1F, IL3RA, EDDM3B, SUGP1, SLAMF6, PDCD6, PPM1B, KYAT1, LY6D, TRIM25, ASAH1, NDUFB7, KLK14, NT5E, CD274, SNX15, NIT1, RSPO1, ASPSCR1, MAPRE3, LAMP3, CST6, GC, CRYBB1, KLK15, TIMP4, ALDH3A1, CHL1, ECHDC3, PEBP1, LRCH4, HS1BP3, EFNA4, TP53BP1, KDM3A, GORASP2, RARRES2, HSD11B1, AHSP, ADAMTS15, GIPC3, TNFAIP8, ADAM23, HADH, GP2, ARSB, ADAMTSL4, PPCDC, ADAMTS13, PLTP, PCYT2, DTX3, IL2RG, OPHN1, IL32, PLA2G15, LILRA5, TIMP3, LRRC25, KIFBP, COL15A1, LEP, VASH1, IL1RN, PNLIP, VCAN, TGFB1, CYB5R2, FKBP4, TREML2, ASRGL1, PIGR, RAD23B, SCARF1, AHSG, CASP8, NFU1, PDE5A, MAP4K5, WFIKKN1, NFATC3, CHI3L1, NMT1, CFHR4, ELOA, FCRLB, MRPL58, PSMG4, C1orf56, TREML1, XRCC4, BSG, PCSK9, NOTCH3, IL2RA, CD28, WWP2, SLIT2, CFHR2, NOMO1, WARS1, LAT, STX16, CSF3, BTD, SNX5, CALCOCO1, YTHDF3, CA3, FCRL1, MICALL2, LRRC59, RRAS, DCBLD2, CLEC6A, TGFA, BCHE, DNAJA2, CLEC5A, PRTFDC1, PGLYRP4, IGDCC4, CA2, LRTM2, CRIP2, AMOTL2, PRAP1, PI16, C1RL, GYS1, SERPING1, CPE, EGFR, UBXN1, HRG, TREM2, VSIG2, SLITRK6, SERPINB5, L1CAM, BPIFB2, CD27, CD4, LAIR1, NPR1, FABP6, CEP170, CD84, CFP, UROD, MAGED1, MSTN, TIA1, GPC5, F10, ANGPT1, MAMDC4, CD160, GMPR2, RCOR1, ACP5, TNFSF14, SMOC1, HJV, DAAM1, ICAM1, TACSTD2, NPY, VGF, NUMB, GFRA2, FOXO1, SERPINI2, STX3, STAU1, ITIH1, PRG2, ACAA1, HS3ST3B1, MB, PXDNL, ESR1, C5, CCL26, DLG4, MDK, CSF2RA, ADGRV1, GPC1, ICAM2, ANKMY2, GDF15, IFNGR2, TXNDC9, VMO1, SRPK2, ERI1, AAMDC, HGS, NT5C1A, APPL2, APOD, TBCB, GGT5, PPP1R9B, TNFSF13B, GSTA3, CA5A, ANPEP, CDC37, JCHAIN, ERBB2, SPRR1B, ITGA6, CLEC14A, PNLIPRP1, IGHMBP2, IKZF2, CD58, TPR, NTRK3, PRDX3, IL6ST, CALCOCO2, ATP6V1G2, VTA1, TCTN3, ENTPD6, LRG1, LSP1, CSNK2A1, CDC26, ARG2, ACADSB, PODXL, LGALS8, NCR3LG1, TNFRSF10C, SULT2A1, AMIGO2, PSAPL1, SERPINB8, FAS, CLU, CLEC1B, GSTT2B, DNPEP, ARHGEF10, CRADD, SCRG1, TST, FYB1, TXNDC15, CRTAP, CD7, C4BPB, S100A14, MAN2B2, TNFRSF10A, SIGLEC7, COMMD1, FETUB, XIAP, PLEKHO1, CDC42BPB, LRP1, VWF, NPL, MOCS2, CD244, OTUD6B, FIS1, IGSF21, PLA2G1B, NCR1, CDNF, GZMA, ANGPTL3, EGLN1, DNAJB1, ICAM3, TEF, KLK6, ADH4, NMNAT1, PGA4, MSMB, RNF5, CKB, SRP14, PDGFC, ACHE, DOK2, GFRAL, CHCHD10, GOLM2, SERPINA11, S100A12, SAMD9L, MMP1, ART5, PLA2G4A, PBLD, CHAD, MASP1, C2CD2L, IL10, EIF2AK2, OPTC, SPRING1, TNFRSF12A, IGFBP1, ACRV1, C1QBP, PRCP, INSR, BCL7B, CNTN4, CEACAM6, ABHD14B, EPHX2, IL36R, CCL23, HAVCR2, CNPY4, SRC, DIPK2B, COL28A1, PKLR, AFP, THPO, DPP7, IL22, SNAP25, IL1A, DAG1, MME, HAVCR1, LEFTY2, LARP1, TNIP1, COL1A1, CTSL, ALPI, GHR, GGCT, GSTA1, MGMT, PTPRK, TDP1, TTR, FABP1, MAP2K6, S100P, SELE, PRSS27, RCC1, RBPMS, GPD1, SEC31A, CBS, FGF2, BMP10, F2R, REG3G, TNFSF10, ICAM4, KLK10, CANT1, NSFL1C, VSTM1, TMCO5A, BCL2L1, PIK3AP1, EPCAM, AFAP1, ALCAM, PIK3IP1, ANGPT2, CLEC4C, RLN2, CXCL10, NFE2, TMEM106A, PAM, CTSO, ELN, LY9, ZNRF4, NADK, TFF1, PTPRH, FES, IL18, ACE2, TMEM25, CUZD1, TOP1, WNT9A, CGREF1, KIR3DL2, FBN2, MSLN, RGMB, GALNT7, PKD2, PTGDS, STAT5B, NHERF1, LILRA3, THOP1, IQGAP2, CD79B, F11R, PRELP, OXT, QSOX1, AXL, NMI, SH3GLB2, ATXN2L, DSG2, CTSE, C2, SEZ6L, MAP1LC3B2, EIF5, RELB, ACY3, LAMP1, DECR1, ARHGAP25, PDGFA, NINJ1, CNTN3, CD48, LAT2, HNMT, GPNMB, AZI2, BACH1, CLEC4M, TRAF2, HDGFL2, NPTX2, PSAP, PLIN3, CEP152, ANKRD54, ACE, TBC1D23, PBXIP1, TMEM132A, TNFSF11, MANSC1, CEACAM19, MFGE8, JAM2, CSNK1D, SCAMP3, KIR2DL3, AIDA, CLPS, NRP2, FUS, TG, GLRX, ADGRF5, CLEC3B, AP1G2, CCDC80, AMPD3, PON3, LTA4H, CCN3, TNFRSF11B, NBL1, PGLYRP2, MTHFSD, MOG, F2, PPY, PCARE, COX5B, CALCA, CD248, SPON2, BRK1, SNCG, GRIK2, CPPED1, B3GNT7, PRKRA, FAM3B, SERPINA6, DFFA, FARSA, PARD3, FLT3, EPS8L2, S100G, LIFR, ABL1, MIF, SCGB3A1, LYPD3, HIP1R, SHPK, CCL13, BACC1, ADH1B, EGFL7, CTHRC1, CRISP3, BAMBI, RBP5, DNAJC21, PMM2, OGFR, TIMP2, MMP8, CD80, DAPP1, ARHGEF1, HRC, CDHR5, CXCL12, BNIP2, PPP1R2
